Paper: PMC7692494
Source: Rummagene, which extracts columns of genes from supplementary tables. Genes are given as human symbols even where the study used another organism, and not in the table's order.

Column: 41598_2020_77381_MOESM2_ESM.xlsx-Table_S2-Unnamed_11
Caption: 40 placental mammals, four marsupials and the platypus (see Materials and Methods and Table **S1**)  Supplementary Tables
Genes (18): APLN, CCDC150, CD83, CNKSR3, ERBIN, FAM185A, GRM8, HS3ST3B1, IDH2, IQCK, MOB3B, NVL, PKDCC, RSPO2, SEMA5B, TRPM3, TSN, USP9X

Column: 41598_2020_77381_MOESM2_ESM.xlsx-Table_S2-Unnamed_15
Caption: 40 placental mammals, four marsupials and the platypus (see Materials and Methods and Table **S1**)  Supplementary Tables
Genes (9): ANGPT1, DDX3X, JARID2, PMP22, POT1, SCAF8, SEMA4B, SLC8A1, XPNPEP2
